Paper: PMC9869179 (part 1 of 7)
Gene lists read by software from the paper's tables and supplementary files (Rummagene). Names were converted to human gene symbols, whatever the organism studied; row order is not kept.

Column: mmc2.xlsx-TCGA-ACC-Unnamed_1
Caption: approximately 50,000 genes individually for correlation with the HIF-metagene in each tumor type dataset (**Table S1**)  Table S1. Genes positively correlated with the HIF metagene in TCGA RNA-seq analyses
Genes (38): SLC16A3, STC2, PPFIA4, ARID3A, LDHA, PFKL, PDK1, BNIP3, AK4, INSIG2, ARLN, BNIP3L, HILPDA, POFUT4, GYS1, JMJD6, WDR54, P4HA1, ENO2, PFKP, NDRG1, DDX41, EGLN3, PGK1, CFAP96, ISM2, TPI1, GSX1, PFKFB4, OSMR, ENO1, ANKRD37, ERO1A, TCAF2, KDM3A, BICDL2, PKM, PGAM1

Column: mmc2.xlsx-TCGA-BLCA-Unnamed_1
Genes (1057): ZNF93, TPBG, BCL2L14, PBX4, PPFIA4, RPS6KA1, LYRM1, PDE9A, CLTB, SERBP1, PELO, ZNF230, NRBF2, FAT2, NFIL3, UBE2B, CDKN3, KIF9, SLC35E2B, EPN3, NDRG2, RNF187, CFAP97, CTNNA1, COXFA4L2, LARP1, VHL, DENND2C, PNP, MAP7D1, IFI16, BAIAP2, OPTN, AHDC1, NPEPPS, IKBIP, CARNMT1, DNAAF10, GORASP1, PSMC1, ZNF101, ARHGAP23, PFKFB3, HSPA5, CARD8, PSMD1, ATP6V0E2, ACOXL, BBX, ITGB4, ENO1, ALDH5A1, N4BP1, ELF3, GFOD1, GMCL1, PRNP, APOBEC3F, COMMD8, BAG3, POGK, TRAPPC6A, HNRNPC, CD58, FBLN1, EGLN3, ITPRID2, UBA6, TSGA10, SMNDC1, PLP2, ZNF341, MSI2, ME1, GTF3C2, MT-ND3, GULP1, KDM5B, PLEC, GJB5, SKIC3, NPM1, COQ8A, FXR1, CFAP96, YEATS2, RNH1, PPP2R2A, USP15, IDH1, PKM, WDR41, ETF1, BCAT2, ZNF223, OSMR, SNAPC1, ZNF681, IPO11, TMOD3, ANKRD37, RNF141, DPYD, TIA1, CELSR2, ODF4, CCDC169, PATZ1, FBXO46, FRMD8, EXTL3, UCP2, JKAMP, GALM, RAB38, PEX3, GNAI3, ESR2, ZNF14, SLC2A8, SETMAR, EFL1, DDAH1, BNC1, TSPAN6, CCNI2, ZNF233, TTC32, FAM221A, HOXC10, CLIP4, AKIP1, SHB, ZNF143, DDIT4, KLHDC7A, PCMT1, PLEKHG6, ENO2, PPFIBP1, GPHN, EIF4H, USHBP1, NTMT1, TUBA4A, MMADHC, KATNA1, MYO1B, ZNF684, CARD11, CYP51A1, AGTRAP, CRACDL, PKP3, ZCCHC18, ZNF682, NCKAP5L, ZNF512, CFAP44, COPS2, SAMD8, PASK, SNW1, CCNB1, ZNF461, SLC9A2, CAV1, GBE1, MTPN, ARLN, ZNF670, KIF2A, ESYT2, DLST, NDUFS4, NUMB, KCTD11, ZNF440, NRIP2, ZNF69, ZNF285, ADM, TRAK1, PANX1, RABGGTA, C2orf68, GGT6, CNGA1, ALDOC, GGCX, TCEANC, WDR44, THBD, AP4E1, ZNF226, ATP1A1, DARS1, ZNF493, NOL3, TMBIM1, ZNF610, CPOX, MIMS1, NAA20, MBTD1, PDXDC1, ZFP14, FAM227A, NOCT, NEDD4L, EPB41L4B, KRT17, ACSM3, RHOU, C20orf96, PCDHB14, TBC1D9, ZNF879, ZNF793, UCN2, SLC25A42, SERPINB1, S100A14, ZNF420, SH3YL1, ABCD3, CISD1, SPTLC3, MBOAT2, TBCA, VEGFA, ZNF726, FER, ATP6V1A, FGF11, MYCL, SCNN1B, SCNN1G, TRAF3IP2, CFAP20DC, CACNA1B, TMCO4, SHC1, SDK1, TMED10, NUCLEOLIN, HDLBP, ETV6, ZNF708, SCAMP1, CCDC82, FRMD6, SCD, TUBB6, DESI2, MT-ND2, NFE2L1, LPAR3, RUFY1, CSTB, CCR7, KLHL21, GRID2IP, PRELID2, CAB39L, PYGL, GJB2, PLIN3, ZNF260, TRIM24, AHNAK2, RAP2B, AMD1, ATP10D, ZNF850, CAPZA1, RASSF2, ACTR3, MEX3A, FNTB, LURAP1L, ADAM22, MCEE, TMA16, ADORA2B, NDUFAF2, C2CD2, DNMT3A, MAPK6, MT1X, SPIRE2, SNCG, STAT3, MSN, TBC1D23, PPP2CA, RFXAP, EDN2, TMEM64, NCK1, FBP1, AK2, HINT1, LDHA, LYSMD4, CDC73, PLD1, HARS1, MAGI1, ZNF85, RHOC, GNG12, SPMIP4, CMIP, ZSCAN2, SH3GLB2, SREBF1, AK4, MFHAS1, ANKRD30BL, COL17A1, AGPAT4, TNFSF9, ACP6, LYRM9, MRPS27, NPTXR, SH3RF2, SIAH2, KIF21B, ALAS1, SLC29A3, HSDL2, PPA1, PLEKHA6, GSDMC, UFSP2, HDIP1, ITGA3, ZNF480, MAP3K6, ATG9A, AKIRIN2, RRAS, EIF3J, DDN, SDCCAG8, ORMDL3, GTPBP8, TRIM7, KYNU, PRMT5, PGAM1, PHLDB2, ERICH5, SERPINB4, TSEN2, PLCE1, ASCC3, WDR36, GSDME, EPB41, SNAI2, KLF7, MYO10, PSMC6, RGS20, IER5, ZNF836, STARD4, HYCC1, IPMK, SNX6, DSC2, TBC1D22A, WDR5B, BICRA, KCTD1, ERP27, ERRFI1, FKBP3, FOXO3, LAMB3, BRMS1L, TBC1D1, PERP, TMPRSS2, ANXA8L1, CGN, ZNF761, ATP6V1E2, PTCD2, PTTG1, ZNF813, ZNF43, ANLN, TXN, EIF2AK3, XRCC4, MAPK1IP1L, DAPK1, CNIH1, FLII, SNX3, INTS13, HERC3, RAB15, EHD2, BMF, BARX2, RHOQ, GNAI1, MGAT4A, ZNF433, ZSCAN16, AFTPH, UPK2, PNRC2, CKAP4, CELSR1, PDK1, SLC19A2, PDLIM4, KCTD9, PLPP1, ALDOA, PPP1R9A, TENM2, CETN3, KRT20, CDK3, ZNF587, TLE2, ACSL3, STRN3, NR3C1, S100A16, WDR47, AVEN, AGFG1, STPG1, ZNF600, P4HA1, GPI, DIAPH1, KDM7A, KRT6C, GNA14, UBE2D4, ZNF253, PIK3C2B, ALKBH5, TNFRSF10A, MIF, TMEM45A, PCYT2, ATAT1, MPHOSPH10, SLC2A6, GRPEL1, YIPF5, TKT, MERTK, MCCC1, ZNF443, HOXD11, TGFB1, WASF2, LDLR, NHERF1, NDRG1, BTF3, VSIG10, HNF1B, COPS8, GJA1, GDPD1, ZNF180, MRGBP, TET3, MAP7D3, SUCLA2, SLC10A6, BMS1, CCDC174, EIF2S1, GALNT12, SERPINB8, INPP4A, ZNF789, KRT6A, CTBP2, TRAPPC6B, TMEM97, WDSUB1, AP3B1, IL1RAP, MSH3, ZFP30, ZNF136, HSPBAP1, UBLCP1, FSCN1, TRIM23, DPY19L3, RASL10A, WBP2NL, SLC6A8, CAPN2, GET4, TOX4, ACAT2, DNAJB1, VTI1B, GRAMD1C, MAP2K1, ZNF844, LEKR1, HSD17B12, DHX34, ZFHX4, FGD3, ANXA1, METTL18, ZBTB8B, BTBD10, IRF5, ITSN2, PITX1, TMEM50B, KAT2B, AGMAT, KDM3A, NAGS, ENGASE, TCP1, MPI, NDEL1, DLGAP5, PGAM4, ABCB7, PTHLH, SACK1A, S100A10, ZNF606, STX6, TP63, CLSTN1, PPP1R14C, ARRDC3, RNF145, DTX4, CD109, MTCH2, SERPINB5, TNIP1, IPPK, TMED4, POLR3G, SLC9A4, MTHFD1L, CDK7, CTPS2, FAR2, ZNF492, SEC24B, DSP, BLOC1S3, MARCKSL1, PGLYRP3, MORF4L2, C19orf18, ERCC8, MCIDAS, NAGK, SOX7, RALGAPA2, SLC38A5, HILPDA, PTN, FABP5, AP1B1, CCDC142, EXOC5, TTLL12, STEAP2, GLRX3, PDIK1L, TNFRSF10B, GJB3, ZNF607, PBK, GPR160, KRT5, HTR7, SPATA32, NIPA1, CCNA2, VDAC1, TXK, IRF2BP2, UXS1, ARHGEF5, UBE2D3, PLS3, ZNF568, GPC2, BHMT, ARRB1, NOD2, LAMP2, CD96, ACTR10, DSG3, CEBPA, DDX21, PLCH1, VPS26A, DUSP7, ZNF571, BBS7, RIN2, MIGA2, EMC7, CST8, AACS, PGPEP1, CHN2, ACOX1, CLCA2, UPK1A, SERPINB3, ZFYVE1, TNFSF15, UIMC1, SH3BP5, PM20D1, GRHL3, SMIM2, CHKA, TMX1, MFN2, PPP2R5E, GXYLT1, PPFIBP2, TTC39A, PI4K2A, MAU2, TAF4, MOCS1, OLA1, HID1, KIF23, NBPF11, GNB5, ZNF319, PPARG, ZNF470, NIBAN2, ING4, BZW1, TMED7-TICAM2, GM2A, SLC67A2, PFKP, SFXN1, TIAM1, PLEKHG3, ARPC2, PARVB, CDR2, RALB, UBAP1, NUP205, ANXA8, YARS1, DNMT3B, DDX24, COPS4, CDK6, IFI27L2, DNAH6, MT1E, RRM1, ZNF92, GPC1, PGM1, LYPD6B, ESRP2, BNIP3, FN3K, DSC3, GJB6, ANXA5, MCTS1, HDAC3, YBX3, IGFBP6, OTUD7B, STKLD1, MBD2, ZNF468, KTN1, NRDC, SFXN2, TPD52L1, DDX50, TMEM150A, RCOR1, SPDYE3, PTGFRN, UBE2Z, TJP3, SLC25A5, ARHGEF4, C2orf15, MNMIP1, RBBP8NL, MED6, CDH3, SLC7A1, GABBR2, SFXN3, CA9, GATA3, DAB1, GMIP, BTG1, BAK1, TMTC4, SSUH2, NOL4L, MINK1, REPS2, SLC39A9, TRAF4, CCDC121, ZFP36L1, SAMD9, SH3BGRL2, ERO1A, ENPP4, IKZF3, SPHK2, METAP2, SLAMF9, RAP2C, PFKFB4, MMGT1, CORO1C, ESD, COMMD7, PAM, LLGL2, RDH11, CDCP1, ZNF395, MKRN2OS, ZNF875, CISD2, ZNF557, MKNK2, NHERF4, CNBP, MSMO1, EIF4G1, PTTG2, PIERCE1, RAB11FIP4, HMGCR, SLC16A3, ARSK, SAV1, SLCO1B3, IRF6, PPP2CB, ZNF816, RWDD1, MAN2A2, EPB41L1, LRRIQ4, HDHD3, SCIN, ELL2, CD44, SLC37A1, GYS1, ZNF763, UBE2D2, ZNF738, TSKU, SLC35B3, TTC21A, SPINK1, MSANTD3, TRIM29, CAV2, KRT16, IL20RB, KIF5C, ZNF585B, NIPAL1, SH3PXD2A, UBE2E2, SNX33, KALRN, SPRR1B, MTMR14, IGF2BP2, ZNF786, SACK1B, FRG1, SMARCE1, CPSF2, KDSR, HK2, MCF2L, VDAC2, SLC2A1, DOCK8, RAB11FIP3, COPS3, UGP2, CNOT11, B3GNT4, NAA40, PDCD10, ACSM6, CTSC, WBP1, ZNF716, LRRC8A, BCO1, MRFAP1, SIRAL2, NLK, CLDN23, GPT2, ZNF439, RPF2, SGK2, ALX1, SPTSSA, ACSL5, RPL26L1, ADK, LRRC42, CCNO, CATSPERG, RPE65, SACK1G, ZNF222, KRT6B, SFN, CEBPB, BRPF1, APOBEC3B, MPP3, AP3S1, ZNF3, G2E3, ZNF100, PLIN5, FOXD1, ZNF765, GPR176, CPNE8, ING2, PPA2, IGF1R, HSPA8, ADGRF3, RDM1, GNA15, GRAMD4, NR1D1, NCOA1, FARP1, SEPTIN8, ITGA6, FAM47E, ZNF345, ANXA2, RALBP1, PLEKHG5, LEO1, SIPA1L3, SEMA4B, POF1B, BNIP3L, SUOX, HSPA4L, TNFRSF1A, NEK8, YPEL1, EXT1, EIF5A, FBXO27, ADCY6, VSNL1, MXD1, PPM1H, ARMH3, PPP1R3G, RNF217, PPIA, FOXO6, HIF1A, ABHD12, ZNF185, MCTP1, POFUT4, CSNK1A1, EGLN1, XPNPEP1, MXI1, GDF7, GHITM, DYNLL1, C11orf58, GANC, ICA1, SAXO5, TUBA1C, PLEK2, MNAT1, SLC16A1, PGS1, SLC25A3, DEGS1, NCAPG, RARS1, TPI1, RAP1GDS1, LYPD6, AMMECR1, NCOA5, PACSIN1, HK1, ZNF620, ZNF566, ZNF383, FAM110C, IARS2, SCFD1, ABCA12, BICDL2, PGF, SARM1, CCNC, UBC, BICD2, TPM4, C11orf71, COMMD10, TM4SF19, PHF23, EFNA3, PALM3, PSMD2, SRRM5, F12, MMP15, TIMM9, C8orf58, ZNF570, NUDT11, FEM1C, USP46, PKP1, RSPH3, IPO7, ACTG1, ZNF347, PDLIM5, ANGPTL4, JUP, ATG10, NAB1, ACSS1, YWHAG, MLIP, IQGAP1, CA12, COL7A1, ZBTB49, PPP3CA, NGLY1, CAPN5, CEBPZOS, BCAP29, ZC3H4, GBP6, CWC27, TMEM63C, TFAP2A, S100A2, IFT20, RNGTT, SH3GL3, KRABD3, ZNF552, TMED7, CACNB3, SNX31, CTSB, EMC1, ZCCHC9, ATP6V1D, MYLIP, BHLHE40, RPIA, STC2, SREK1IP1, LIPT1, AHNAK, MYC, VAMP3, GTF2E2, NBPF12, STYX, TRIM45, PPP2R3A, BCAS1, KRT14, P4HA2, ZNF853, FCHO1, PGK1, ZNF799, TRMT5, NOC3L, SAP30, FHIP1A, PTPN12, CEMIP2, PEBP1, TBX2, NTAN1, RAN, TBC1D30, EIF4E, ZNF823, ZNF770, G3BP1, PLOD2, VMAC, RALGPS1, HES2, TAF9, PLOD1, CACFD1, SARS1, SLC30A2, GAPDH, ZNF362, ACRBP

Column: mmc2.xlsx-TCGA-CESC-Unnamed_1
Genes (334): FER, CDKN1A, PCMTD2, CDCA4, FGF11, MIMS1, EEPD1, AMY2B, TP53I11, DUSP7, SNAPC1, ANLN, EIF2S1, RNF187, RPL17, HOXB2, SLC2A10, EIF2S2, TAGLN2, PRR11, PPFIA4, RABGAP1L, UCN2, PPME1, EDN2, MSMO1, MSANTD3, PGF, DEPTOR, SLC3A2, CNIH1, UCP2, ZBTB17, TINF2, UBQLN1, GNAI3, LOX, TUBB6, KDM3A, LDHA, CCDC30, RABGGTA, CERKL, KCTD11, RIOK3, AGBL3, B3GNT4, RAN, KRT5, ZFAND4, BNIP3, ADM, SPRYD7, DDAH1, MOB3A, DDIT4, UBE2G1, TMOD3, ANKRD37, ACTB, NFATC2, SYTL2, SEMA3F, CSNK1A1, AGFG1, CA9, TPD52L2, NIBAN2, APLN, CDC14A, CAV2, TGFB1, S100A10, ASRGL1, NCS1, MKNK2, ITGA5, HK2, SOX15, SLC16A3, COXFA4L2, OVOL1, SEPTIN10, HK1, PFKFB3, TUBA1C, HOXB3, POFUT4, AHNAK, FBXO45, CAST, MBOAT1, COL7A1, NSUN7, TNRC6C, HRAS, SPATA13, PYGL, PAQR8, PHAX, FRAT1, KLHDC2, ATXN7L1, PKP3, ISCU, BMP2, ETNK1, LZTS3, PLA1A, KCTD9, PGK1, FOSL2, CLHC1, PIEZO1, SLC38A2, SOWAHC, WASF2, EIF4H, NR3C2, SFXN1, ZNF654, ANKDD1A, PPM1H, OSMR, TKT, MXI1, ORAI2, RNPC3, ETFBKMT, VAPA, ADK, SFN, ARLN, TRAF5, PFKL, BHLHE40, SH3GL1, PKM, OXSR1, P4HA1, KLF6, TMEM91, AK4, VEGFA, BNC1, WASHC2A, APOL1, NAGS, ING2, MAN1C1, STC2, NXPH4, ZNF652, VAMP3, C14orf93, DPY19L3, OR2W3, ILDR1, IMPA2, IFT172, GCC2, KRT6A, TNK1, MCF2L, TNFAIP3, POLR1D, ERO1A, TCAF2, YWHAG, MIF, TTC23L, TRAF3IP2, ANGPTL4, MSN, SHCBP1, PIWIL4, GRAMD1C, RAD23B, GART, UBC, DPY19L2, LONP1, BDH2, PATZ1, NECTIN1, IKZF4, PLIN3, RLF, PLOD2, CMIP, GBE1, ENO1, GAPDH, FSCN1, CSTB, CDH3, CARD8, G3BP1, RANBP17, ENO2, PPP2R2A, GRPEL2, EHD2, GPI, RABL2A, NFIL3, MALT1, NDRG1, DSE, KRT16, STARD4, C2CD5, SACK1A, RNF157, ELL2, SMIM3, TXNDC17, KDM4B, COPS2, SUOX, GDPD1, ALDOA, SNX33, EIF5A, VDAC1, RARS1, UPP1, UBAP1, YARS1, AHNAK2, CHIC1, FABP5, CA2, ARHGAP12, SACK1H, PFKFB4, SLC6A8, PDK1, MAP7D1, TPI1, ERRFI1, FAM81A, BNIP3L, GJB3, GNB1, KLF7, NR2F2, TRIM29, ARL1, EDEM1, NPEPPS, MXD1, ITGA8, PPP4R1, HOXB5, ACTG1, RNF103, ARL8B, KRT17, EPC1, SACK1F, SLC25A29, MAP2K1, TRAK2, EGLN3, CCNB1, TTC34, C8orf58, AP3S1, LRRC42, PLP2, MBTD1, ALDOC, ZNF395, SHMT2, LSS, SLC39A11, P4HA2, ANXA2, CDCP1, PGM1, WASHC2C, STK36, SEMA4B, ASB2, PPP1R3G, SLC16A1, MAPK6, CDK7, EMC1, DAPK3, HDAC3, EGLN1, SERBP1, SLC2A1, LAMB3, KCMF1, YWHAZ, RALA, PPP1R3B, RALB, COL9A2, CD302, DSP, CSE1L, SACK1B, ETF1, HNMT, C1orf198, HMGCR, SKA1, TDRD6, HSH2D, PGAM4, PLOD1, VDAC2, NOCT, NOL3, MAP4, GYS1, NOB1, TNFAIP1, KLF10, HILPDA, PGAM1, PPARD, LY75, HHAT, FLNB, INSR, PGM2, CCPG1, PFKP, FAM162A

Column: mmc2.xlsx-TCGA-COAD-Unnamed_1
Genes (2428): HEATR3, MAP2K2, TAS2R38, SH3RF1, ITPRIPL2, ERCC5, FUT8, GMPPA, SAMSN1, FREM2, PPP2CB, AGAP2, TPT1, TFDP2, PGLYRP3, AQP9, PSMB6, RPP30, VSIR, CYP39A1, DHRS4L2, POLR1F, ITGB7, TOR4A, COL6A2, ARHGAP26, MRM3, GPRC5C, GTF3A, ALOX5, PDXP, WDR25, IBA57, ANO1, RNF152, GTF2F2, ZDHHC3, MRPL9, PILRA, KCTD6, ARHGAP10, CDKN1B, LSG1, SHROOM3, SIX5, FPR3, RPL30, FURIN, RALBP1, TJP3, USF1, PLPP4, ANKRD37, PELI3, REEP4, PINK1, GMEB2, KNOP1, NUP133, BCAR3, TRIB2, B3GNT9, SLC2A3, RNLS, LOX, FHL2, PPP4R3B, APOBEC3F, MGRN1, PARP14, KHDC4, RCOR1, NUP188, ZNF485, CLN5, KLHL23, KRT9, MTFP1, TIGD1, WBP4, SERTAD2, VPS36, ANKRD46, EIF2A, NCOA6, FEN1, TCEAL1, ANG, ZFP36, LY6G6D, THAP2, TRERF1, DNAAF3, TMEM54, ZNF3, ACTR1A, WDR88, PTPRH, UTP14C, ZNF606, GFI1, TMEM230, AGR2, IZUMO4, CACNA1D, LRRC37A3, COXFA4L2, IRS1, SNAI3, PGM1, SLC9A1, NCOA5, MBD1, SFN, GNLY, INO80C, SLC2A1, VWA3B, MICB, TNFAIP2, ZC3H13, PYDC1, DHRS12, SETDB1, DOCK5, MAPRE1, ADGRE5, SPRYD7, CRAT, JUNB, CXCL14, SMN1, SLC25A26, MRPL27, CYB5B, COX19, CTSW, ITPK1, WDR20, VAPB, KYNU, VPS35, DGCR2, CD300A, RIPK1, DUSP1, CTDP1, SLC19A2, EFNA5, GNAI2, E2F5, PELO, CXCR4, TDRKH, DZIP1L, PLPPR2, PABPC1L, TAOK2, SRSF9, DUSP4, PIP4P1, NRBP1, ENOX2, PIGS, CDKN2D, RPS27, GNPAT, TICAM1, SESN2, F12, PLCB4, ZC3H12A, CORO1C, MED11, CREG2, FAM114A1, ZFTA, DHX30, PRDM1, SFXN3, GJC3, MTNAP1, IRF1, LRRC49, ANGEL1, COMMD6, TPRKB, POC5, IL4R, MAPRE2, MKNK2, EPOR, SEC61A1, CLCN5, CLCF1, SLA, ITGA3, SELPLG, CDADC1, MYDGF, DAPP1, PPCDC, GLIS3, KCNN2, FFAR4, SKA3, TXNDC9, PLAAT4, PLOD1, BCL2L10, YTHDF1, SECTM1, PRAG1, UBXN6, NEU3, TSPAN31, CDK13, AP5B1, XIRP1, MAFF, NDUFC2, VSTM5, DARS2, LPIN2, PRF1, RETSAT, APOL2, GJB4, PIM3, RPL36AL, TPGS2, CCDC121, COPG1, SLC25A48, SETDB2, UPP1, CLYBL, SLC41A2, LCP2, OSGIN1, GATAD2A, AGK, MRE11, P2RX4, ADGRG6, ATP6V0D1, LOXL2, PTGES2, CHST15, TMED10, RAB11B, TAX1BP3, TLNRD1, ARGLU1, ARSI, NFS1, FSTL3, SDCBP2, SLC31A2, AP2S1, NDUFV1, ZCCHC2, AKAP13, NDUFAF7, MAN2B2, HECTD3, MCM5, PPP4R1, SATB2, KLC2, GPRIN1, KRT8, CHST12, UGT8, ZNF112, LENG9, ETHE1, ATP6V1B2, UBE2D4, TIAM1, NCF2, ZFYVE1, CDC50B, ASIC3, ALAS1, FECH, RBL1, RAE1, TBC1D10A, DCBLD1, DNAJC15, RBM39, B3GALT5, C1QB, PROSER1, EPS8L1, ADAM15, ARSA, CRACD, GRIN2D, MVP, SLC4A1AP, PHF11, COA5, DPY19L4, GNA11, GPR68, HCST, SCML2, AHDC1, ANXA1, DPM1, NUBP1, EBPL, ZNF623, TNFRSF10A, BIVM, PSEN1, RNASEH2B, RFX1, TLR3, ITGAX, MPC2, ZNF502, HERPUD2, BORCS6, PPP2R2D, USPL1, HS3ST1, SNTN, CTDNEP1, KIF1C, RBIS, UBA2, PCSK6, ECHS1, PSPH, ATP5F1B, PDZK1IP1, METTL2B, BMAL2, PLK3, KDSR, PDLIM5, ZNF628, NLGN2, CD109, UBE2G1, ZNF681, HMG20B, PFN1, RFXAP, MMP1, SOX11, SDF4, BEND7, VPS37B, GBP2, ARSJ, TOE1, INKA2, HMGB1, PRSS12, P4HA2, MESD, TUBGCP2, TLDC2, CXCL16, RNF26, SGMS2, KBTBD4, SNX33, SMCHD1, ECI1, KDM4B, EGLN3, MANF, TOR1AIP2, HS3ST3A1, PIAS3, DCBLD2, SLC13A3, PLD3, ST13, GCLC, ORMDL1, IRF2BPL, HNRNPA1L2, WDR12, HIVEP3, MCOLN1, B9D2, SH3BP2, MUC17, GSPT2, TP53RK, CEBPZOS, PLEC, ABAT, CKAP4, TEDC1, ICA1, ADM, TMEM267, SMG6, HEXA, DSC2, UBE2M, SEMA7A, MARK3, FUT3, TTPAL, ELP5, PGAM4, ASPHD2, ANKRA2, GPALPP1, RBFA, MYRIP, AREL1, ELAC2, PANK4, LMNA, TSN, SNRPB2, PAH, PRLR, LPCAT4, FSCN1, TTC9, SUSD6, TRIM32, CXorf65, RPRD1B, TUBGCP3, IL32, MIDEAS, PCGF2, IER5L, GBF1, RUSC1, TK1, TAPBPL, PITPNM2, CXXC1, GFPT2, SERINC3, C11orf24, HK3, MAP3K9, COL17A1, PIGU, FLVCR2, TCP11L2, RNF144A, POLR2K, ZNF407, BACE2, CCDC146, SERPINB8, FER1L6, LOXL1, CDK5RAP1, ASS1, FKBP8, VAV3, HSPA4L, RIN1, PARP3, MITD1, CLIC3, DGLUCY, ZNF404, SCYL1, EFHD2, NINJ1, PPIB, ARMC7, ZNF530, RANGAP1, STX5, CENPM, SLC38A10, SERPINB5, PRODH, PRMT3, DHTKD1, ZFYVE21, MYO9B, CIC, RGS12, CUL4A, LUZP1, MBOAT7, GYS1, PLEKHG3, NBPF11, OXGR1, KIF3B, LETM1, ORC2, ZRSR2, MTHFSD, CYTH4, NOP58, PRRX1, NDUFV2, SAP30, ATG2A, MEST, XPO5, TMCO4, TMEM132A, RIDA, LTV1, INHBA, TTPA, ZFPM1, LMO4, LILRB4, NOS2, SPOCD1, ZNF251, CIRSR, SPATA2, IL2RA, FRMD8, PDIA4, CD59, RCBTB1, RINT1, ELL, TXLNG, DGKA, TRIM35, SOCS3, PEX1, MEFV, RPL21, GNL3, RBMX2, RIOX2, LSM5, PPP2R5B, NAA38, FAM171A2, LRRC2, GSKIP, ADCY7, CDC42BPG, KLC1, TTLL2, ALKAL1, PLCB3, TATDN1, RSPH1, LDLR, SH3YL1, CBX3, ARL4C, TRIM69, CSKMT, GJB5, AEN, PIEZO1, SGMS1, IL4I1, ETV6, TIA1, ADAM10, FLII, KRT19, ISY1, PUSL1, TOB2, LYG1, G0S2, DOK3, DUOXA2, MCEMP1, RAP2B, MUC5B, ANXA9, KAZN, PLIN3, PNP, POLD4, NFKBIZ, ULBP2, IL12A, ETFBKMT, UQCR10, ZFYVE28, MIOS, HNMT, SERPINH1, RDH11, BORA, PDPK1, ANXA2, NRGN, EIF2S2, POLR1D, LRIT2, CHST11, GRTP1, EIF3H, MYH9, METTL5, PMP22, PI4KA, ATP5F1E, NAGS, BLOC1S5, TSPAN6, COL6A1, SPTAN1, MEGF6, COL7A1, ANKRD52, GTF2IRD2, LRRC8D, ABCB10, SERINC2, PFKL, MAGED2, KRT80, ENO1, ORMDL2, RNF34, HLA-B, DHCR24, VPS54, VMO1, NRP1, ELMO2, HMOX1, NLRX1, NDUFAF2, ARK2N, ZNF830, VKORC1L1, BCL3, ATPSCKMT, SHROOM4, TRIM29, RGS19, CCDC85C, TSPO, IFT74, CAPNS1, CNOT3, AGMAT, NAA16, CDC42EP2, XKR9, WDR7, TBC1D8, EIF3J, CAV2, TCEANC2, BUD31, FGR, LIPT1, KCTD1, ARFGEF2, SLC2A12, MED15, HEATR1, SIPA1L2, TYMS, RPF2, S100A16, RAB3B, JUND, GID8, METRN, ISG15, CCNO, NVL, GGCT, USP43, COG3, KIFC3, FA2H, RPL36A, ZNF558, CCN4, RAD50, SYT7, SNAPC2, MOB3A, CDC42EP1, SLC6A8, SDF2L1, CRAMP1, METRNL, MAPK7, NUDT7, NPTN, GPR108, ISG20, STX16, EXOC3L4, MRPS17, MCHR1, RAET1L, SAMD9L, BCAT1, RPIA, NACC1, ANTXR2, AMZ2, SNRK, AKR1A1, ORC3, TMEM11, INSIG1, GCNT3, S100A14, CNTROB, LAMB2, NAGK, NECTIN2, FAM107B, SS18L1, SMAD3, LNX2, CIBAR1, ALG8, USP30, MUC1, MNT, MAPK1IP1L, HFE, PTGS2, DUSP7, F2RL1, KIAA0319, TMED9, FPR1, KLHL22, GEMIN4, HDLBP, C1GALT1C1, SH2B3, TCN2, BAG3, ABHD14A, RGS16, DENND6B, PITPNC1, GVQW3, SPINT2, EPDR1, PPM1H, CTNS, RNF43, HASPIN, EIF4E3, TMPRSS4, RFLNB, TMBIM1, COQ8A, INPP5K, HSF2BP, PLXNB2, COX8A, FOSL1, ACTG1, GLT1D1, LOC100533997, PLLP, EML2, ABCC5, TRMT61B, PARP12, GOLM1, ARL11, TWF2, PIK3R3, IKBIP, CIB1, TVP23B, FERMT1, NFKB2, TGIF2, PAK1IP1, SREBF1, MIMS1, BEGAIN, DACH1, GBE1, RHEB, MAP3K11, TANGO2, SLC39A6, POT1, KLHL2, USP21, CD164L2, RIMKLA, HRAS, VILL, RNF19B, TRIM4, PCSK5, OSM, RFC3, WDR6, LYN, MANBA, APOL1, TP73, GGT7, NELFCD, NEURL2, TOM1L2, RREB1, NUDT8, ENO2, ADAM9, SLC25A23, TGDS, CHP1, POGK, PIBF1, DOT1L, ZNF441, GAL3ST1, CTTN, BABAM2, ABHD5, CDC42BPB, VIRMA, GRM8, CKMT1B, TRABD, SLC25A27, SEMA4B, SPATA18, TNNI2, ATIC, POLG2, SPI1, IL12RB1, DDX60, RAB19, KEAP1, MLH1, MCF2L, CALM3, NSUN7, ADNP, STC1, SDHAF4, ZSWIM8, CHST6, RPL7, LMAN1, NOL10, RTN2, HLA-DPB1, FAM174B, PSAP, LY6G6F, COQ4, ZNF785, TGFBR3L, DIAPH1, NFKBIA, FAM167A, ZFYVE19, CALR, AK3, RXYLT1, GATAD1, ZDHHC23, CDCA7, ROBO3, TOM1, SLC22A3, HOXA10, ESD, SREBF2, LRRC25, CLUH, DPYSL2, QTRT2, CRK, ZNF12, CKMT1A, SANBR, PKM, HPSE, LPCAT1, PRPF8, ACADS, ADGRE2, TMLHE, GPI, COMMD7, MORN1, GGT6, SLC27A4, WWOX, PPP1R2, SH3BP1, EIF1B, LIF, SPRYD3, PSME3IP1, GPATCH1, NIFK, CITED1, CYP2C18, LMAN2, SNPH, RBM45, ITPRIP, AGRN, TLCD3A, RGS3, EIF2B2, SGSM3, ACTB, ABRACL, PPP6R1, STK17B, CITED2, FCAR, PIK3R5, SIPA1L3, SERPINB1, NPAS1, CAPZB, C5orf46, TNFRSF21, BMP2, UBE2L6, RAB29, ARMCX5, LITAF, COLGALT1, ULBP3, SERPINB9, TRIM7, BNIP3L, STK4, IFT52, WASF2, UTP14A, OBI1, MAP2K4, CNDP2, CAMTA2, RASSF1, PAF1, TNIP1, KPNA3, GSN, EGLN1, SETD4, NIP7, DNMT3B, STRBP, HPCAL1, SOX13, MALL, TLE1, EEF1AKMT1, NKX3-1, PIGM, BRCC3, VMAC, TFF1, EHBP1L1, AP1B1, BCAR1, SPHK1, PRPF38A, MTIF3, STOX1, GADD45B, TRAF3, CLDN7, ATP2B1, TFB2M, STK38, PCBP1, BCL2L11, SMAD2, PEAR1, GJB3, XPNPEP1, EIF4EBP3, RRP15, PRDM8, LOXL3, ELF1, AMN, LRPAP1, LILRB3, ARHGAP32, TNFAIP1, ZNF653, ZDHHC12, ZDHHC18, GUCA1A, DYNC2I2, TRIM3, CCDC134, LOC102724023, DQX1, BCL11A, PDCD5, WDR1, ACSL1, TBL3, UNC5B, CLTB, TUBA1B, SLC1A1, SLAMF8, AURKA, CASP10, IL15, CTXN1, ESF1, OXR1, MICU2, FTCDNL1, MAP2K1, NSUN6, CEBPZ, LRRC8A, CD274, LARS1, ZBED2, SS18L2, TMEM126B, CLEC7A, NAGA, HSD17B2, EMC9, CNOT11, NEK3, BZW2, SH3BGRL3, GRAMD1B, STPG1, SLC16A3, PNPLA3, PANK1, RCOR2, METTL23, TOP3A, ZNF419, MFSD12, PRRC1, TMEM92, ENDOG, RTL6, DDX10, ABLIM3, YIF1B, GYG2, PIGR, GSTZ1, IFI27L1, LRRC36, IPO7, CLDN16, TSPAN15, NKAP, PLA2G3, GTF2IRD2B, PSMD9, RELB, MANSC1, MOB2, NSMCE3, MTERF2, E2F2, RPH3AL, PLCL2, CES4A, FHIP1A, PCID2, CDR2L, GAPDH, MINK1, ENTPD7, TRIM16, FTL, STIM2, FANCF, KHDRBS3, SPRED3, HK1, PRPF3, NEDD9, TMEM243, ERMN, ZC4H2, UHRF1, ZNF672, ITGB2, RNF125, CYP51A1, C1RL, RAB1B, SHANK2, CTSD, LIPH, TMEM38B, KRABD4, GAREM1, VAPA, MED30, ZSCAN21, LSM14B, VPS53, ZNF563, TOMM34, NANP, GAS2L1, MYEOV, PPP3CA, MAP2K3, CDC42EP5, GTF3C3, ASAP2, CHSY1, RTF2, CTTNBP2, JOSD1, EEF2, STING1, RAMP1, HSPH1, SS18, LILRB2, CAB39L, VNN2, SRGAP2C, TRPV2, MUC5AC, GPN2, MST1R, CHMP4C, PMPCB, FDFT1, SYCE3, SGPL1, TWSG1, OSCAR, REEP1, CSF1R, RHOC, ASTN2, ZNF385C, GPR84, DHX58, TCEAL4, CRIP1, UCHL3, NUDT18, MUC4, SCAMP2, PI4K2A, TMEM94, MCUB, RNF10, PROK2, CREB3L1, NIPSNAP3A, LGALS1, KIAA1549L, SPIN3, ZKSCAN4, TXNDC17, ZNF488, UBA7, E2F3, ECE1, XDH, HNF4A, SARAF, OSER1, FCGR2A, COG5, MPLKIP, POU5F1B, ZNF234, CTNNA1, RCC1, SYS1, IGSF21, SLC25A11, NBL1, CYTIP, CHMP7, CASS4, TTC7A, GRN, CFAP184, PAPSS2, CLEC4D, OAS3, NDEL1, SHPK, ACTR5, C2orf15, SGCB, TLR2, TBC1D4, ZC3H8, EDEM1, TPX2, ARHGDIA, TUBB2A, PREPL, PSMD1, RELL1, SYTL3, PHLPP1, SP2, MYO1E, MED4, SLC35A4, TRMT13, PODNL1, CYB5R5, TGFA, KCND2, NLRP3, MCTS1, CIMAP1B, FZR1, SERPINB6, NOCT, ZDHHC16, ARLN, TMEM209, PLAU, FMNL1, SLC5A6, MXD1, LPIN1, DSE, RHOT1, KLF2, CD53, CWC15, UCN2, EZR, GNPDA1, STRIP2, HCAR2, NCOR1, HIF1A, IFT88, AP2A1, CLINT1, HLA-A, PRMT2IP, TYROBP, TRAPPC1, GPR19, CYSTM1, ENTREP1, WDR54, CHPT1, TARBP1, AACS, BRD4, HOXA3, KLRD1, SIGLEC14, HIBADH, GTF2H4, SGSM2, ANO2, XPOT, TRIM8, CDC45, CCDC68, EFNA4, CD69, SCFD2, PNPLA2, GUK1, AK7, COP1, ZNF618, ARHGEF7, RILP, ARHGAP29, PCMTD2, PLEK, BDKRB2, ZNF395, TOX4, BLVRA, CD55, DRC10, METTL6, VEPH1, EXOSC8, RLN2, CD46, GNG4, USP5, IFITM10, TAPBP, NFKB1, SPECC1, STT3B, PHYH, NID2, CYP2B6, DCAF13, NARF, ARMH4, PCDH1, TMEM192, EMC6, LRRC1, YWHAB, CENPQ, ZBED8L, ZSWIM3, RAB4A, STRN3, VWA8, MTERF1, DDX60L, MTERF3, SRSF6, SPON1, HLA-C, RRAGB, TRNAU1AP, CCL4, CHCHD10, NIBAN2, ADAT1, MYEF2, SIDT2, TRPV6, NDUFAF6, SPMIP10, PPT2, ORC5, N4BP3, SKIC3, CD74, THOP1, HAVCR2, ACER3, DEDD2, TUBB3, GDPGP1, SLC39A7, CRIPTO, TNFAIP8, FCGR3A, TMC7, FAM13A, TLR8, LGALS3BP, CXCL8, GAD1, ETS2, ERO1A, ZNF763, LMF2, RPL7L1, MLPH, CD82, SNAI2, PPP1R13L, RNF32, ZBTB45, AKR7A2, PDE10A, ATG101, ARF6, PTPN23, C5AR1, AIFM2, SH2D1B, RTN4RL2, NOL4L, SLC6A14, SEC13, NDRG3, CHMP1B, CAVIN3, EBAG9, TUBB, PHF20, PML, GMEB1, TLE6, PLEKHM1, ADAM8, C4BPB, TMEM229B, MVD, PNMA1, PCSK9, HLA-DRA, NFATC2, MED9, DIDO1, USP18, LRRC43, GMPPB, JADE1, MAFB, EIF3E, TNFRSF10D, RSL1D1, SVBP, PGK1, NUP42, SPTLC2, TTC32, MT2A, GTF2IRD1, TCIRG1, ZBTB7C, TRIM15, ADK, TNFRSF9, GNS, RELT, BSG, DAPK1, ALOX5AP, LRRC73, UNC50, LPAR5, MFSD2A, ICAM1, NR1H2, DUS4L, FXR2, LILRA6, ARID3A, CYB5D2, NOTCH2, GPR137, RHOF, TNK1, CBR3, ZMYM5, NFATC1, SOCS6, HLA-E, EIF5A, TSPAN3, TNFAIP3, KCNJ15, CDH15, TECPR2, CLPTM1, CDC16, H3-3A, ABHD4, CANT1, HEXIM1, TMEM150C, F3, MAP3K6, CTSE, CLK3, SLC35C1, PAIP1, ACP3, MKRN2OS, NDUFS7, MIDN, ATP9A, ATOSB, SLC12A4, DNMT3A, PGAP4, ZNF385A, HYOU1, NAPG, PSMB10, TPBG, TLE3, GUCD1, ZNF438, ZBTB26, USP27X, ZNF514, DAPK3, PIWIL1, ANGPTL4, GM2A, TCFL5, TPP2, IGFL2, SRD5A3, SUCLA2, PNMA2, KLK10, TNFAIP6, AAR2, CEP41, TTI2, NIPA1, VPS18, SLC25A22, CSE1L, RNF145, ALDOA, CALM1, TMEM45B, TMEM63B, COIL, CAPN5, DIMT1, BRD7, TPCN2, ING2, FICD, MYL12B, MTUS1, WWP1, TSGA10, SIRT5, NUFIP1, PSTPIP1, EPG5, UQCRC1, INF2, GGA1, MAP7D1, RALGAPB, PPFIA4, NXPH4, LRFN3, RABAC1, GPR37L1, ASPH, RIPK4, PHLDA2, SEMA6B, KDM6B, GIPR, PLOD2, KLHL12, SMAD4, USP7, SYT17, B3GNT2, VCF2, STEEP1, MAPK12, PPP2R2A, GPR160, BHLHE40, TNFSF13, DNAJC1, TSPAN4, DDX41, FARP1, CMSS1, PLCD3, SPP1, TLL2, BARX2, MDM2, BTG1, PLAGL2, P2RY2, WDR53, MYO1G, C3orf52, APEH, ERGIC1, ACADVL, BIRC3, CARD19, CDC20, WDR5B, SLC8B1, IL1A, PEAK1, HLA-DRB1, PNO1, ZNF202, LLGL1, SPATA25, SEC14L2, MUL1, IFT57, ALKBH5, PLA2G2A, ZNF668, PDIA5, ZNF784, ITCH, SMARCB1, SPDYE3, ACO2, ATL3, CRB3, POFUT4, TMEM107, CTSL, ETV5, ATP2A3, CABIN1, ZNF302, GPR3, MPPE1, METTL18, AKT1, MYOF, CFAP263, SPDEF, SPATA13, ICAM5, PLEKHM2, YWHAH, CRELD2, DHRS4, LSR, HOXC6, ZC3H10, UROD, SBDS, RIOK3, POFUT3, SPTBN1, HAPLN3, CCL3, SEMG1, POLR2E, LRRC59, C8orf58, PLK2, SMPDL3B, MSR1, COXFA4, SLC25A15, PPA1, SEC63, SF3A1, SLC66A2, DYNC1H1, SGPP2, UBB, TFCP2L1, YAE1, ADAMTS2, TRIM62, MIEF2, FOSL2, PLCG1, PNPT1, SNX24, TNFRSF11A, MAPK6, LAMC2, RAB27B, FOS, UBA1, KCTD11, GDA, PACSIN2, MRTFA, ELOVL1, RNF122, KDF1, GALNT5, LBR, UNC45A, FPR2, LRRCC1, STS, CLSTN1, GPR143, HSF2, ZNF354B, CRYBG2, SIGLEC5, CTPS2, HS3ST3B1, TSPAN14, ARF1, ANKRD27, CCNG2, AGPAT4, PAAF1, ARF3, MBP, ZNF480, DCAF4, PIERCE1, HDAC2, MBD4, KCTD18, TMED1, MKNK1, UBASH3B, HSD17B1, SLC7A6, TXLNA, AIMP1, NPDC1, CTNNBL1, MTF1, BCL6, ALOXE3, SIL1, MAX, TIMM22, MTHFR, ANXA11, MYO1C, NAE1, MYRF, MCL1, TCP11L1, MGAT1, RUBCNL, RAI1, TSKU, MTRF1, BST2, COQ10A, UTP6, INSR, LUC7L3, NSMAF, SLAMF9, KAT14, GIPC1, PODXL, WNT7B, P4HA1, GEMIN6, TTC9B, ZBED5, B3GALT4, TFPI, SIGLEC7, LSM8, DDX27, CD276, MAP3K5, STARD3NL, LRP10, RNF114, MPP1, TNNT1, DIPK1C, RNF121, ITPKA, TIMP1, POLR2L, TENT5A, TCF25, C12orf57, WDR35, PRPF40B, FBXW5, AMACR, TESMIN, MMP14, RNASE1, PCSK7, TMEM102, GADD45A, IYD, CD151, IPO5, PLXND1, SEPTIN7, WDSUB1, CDK9, CFTR, PANX1, DDX31, ZNF550, SIRT7, ACP2, LRIF1, STAT3, CPAP, ZHX3, RMC1, RAC3, ZNF846, CDH3, ITM2C, BCL9, BCR, LAPTM5, NDRG1, CCZ1B, ABHD17C, PRMT2, RNPEPL1, TLR1, STX10, VNN1, ZNF341, C3AR1, CAPN2, PDK1, TMEM176A, SMYD2, ATP2A2, KDELR3, MAEA, UBE2Z, SEC16A, TRIM47, IL17RA, ZDHHC9, PTTG1IP, ENPP5, KRIT1, PTAFR, OFD1, APOL6, UBC, GPRC5A, LAMB3, LASP1, PSMC3, RHOV, IL1RAP, IQCB1, STX11, NDUFA6, KIAA2013, BLVRB, CD300E, ZBTB2, WDR81, STYK1, TYMP, MBD2, FUNDC2, NHLRC3, MRPL48, PXMP4, ARHGAP1, CTSV, CYB561D2, MPDU1, PIP5KL1, INTS8, NR6A1, CD86, FDXR, RIMBP3, TPI1, RPL22, TTI1, AMH, GRHL2, RIPPLY3, TMEM263, SMAP2, SSB, FBXL16, ADGRE3, ZSCAN12, NSMCE4A, FRMD6, STK10, POLR3F, APOBEC3G, SLC11A1, HAS3, RAB35, SPAG1, SLC7A11, GPR157, CHPF, NUDT22, SNX4, AP2M1, RNMT, ACP5, TRIM24, ASXL1, KCNK6, PSMD2, PHF23, EHD1, NCKIPSD, TUBB4B, OVGP1, EXT1, ZNF529, TNFRSF1A, RAB8A, BBS5, ALOX12B, SOWAHD, VDAC2, MTCL2, SDHA, PLAUR, EMP1, R3HDM2, ACTMAP, DARS1, DPYD, SPINT1, PFKFB3, SLC2A5, DNAJC2, SERTAD1, C19orf18, DDX59, KCNK7, LY75, CHCHD7, DDX50, EMILIN2, OGFOD3, RANBP6, PSD3, FAM20C, TNFSF9, ATP1B1, ITGB4, EPHA2, C17orf75, MAP7D2, MTA2, MED16, LIMA1, SETD7, ATG7, DUSP6, TCAF2, CDA, HMGCS1, CCT6A, GJB2, MMP28, NPFFR1, MRPS31, ZNF783, STAU1, GLB1L, PLEK2, PAG1, MCMDC2, GNB1, BIN3, PRKAR2A, MIF, KIF15, ST14, DPY30, ARHGEF16, DDX18, HMSD, PFKP, BAK1, ATP13A2, RTN4R, LAMA1, PTPRU, ZNF30, AHNAK, MPI, LAMA3, CCNF, MYL12A, SURF4, GALNT1, PKNOX1, APMAP, KIN, PIP5K1C, NIT2, PPARD, CPSF3, JMJD8, RAC2, MOCS3, TC2N, ELOVL3, IFI27, PIM1, TGFB1, OASL, TFAP2A, EHD4, SAMD13, EVI5L, ZNF182, QPRT, P4HB, ATP9B, SCNN1A, FLNB, METAP1D, TMEM61, ANKDD1B, TTC27, RNF183, P3H1, CRCP, GAS1, ANKFY1, HOXA1, PGBD4, SLC15A3, ICMT, DAG1, OSGEPL1, ZNF337, TXNIP, LILRB1, JADE3, C2orf72, HSDL2, ZNF263, SDAD1, IL1RN, TFCP2, RNASEK, CCL3L3, WRAP53, WDR24, ZBTB18, DEGS2, CALB2, ARMC10, IL1B, PTPRR, MAP1S, CDK2AP2, HES7, CSTB, MELTF, ZNF69, SLN, ABCA7, URI1, NECAB3, SEC14L1, NHERF1, RARRES1, IDH2, ZSCAN22, SLC25A1, SLC25A25, FBXO42, TRIM41, CD300C, MICA, AXIN2, IRF2BP2, RPS7, NOX1, ERRFI1, DDB2, KCTD9, FITM2, SLC37A1, NHSL3, ATG4D, C2CD2L, EPB41L1, LDHA, MICU1, ABHD3, CDCP1, ST6GAL1, PRKD2, GPN1, GMDS, XKR8, TEX30, CEP250, MCU, CYFIP1, IFI30, B3GNT4, TMEM106A, RPN1, RABGGTA, HSPA5, ADNP2, LRMDA, ELL2, CEACAM3, NFIC, VASP, SLC25A32, DYNC2LI1, CKAP2, TOP1, BOK, LHFPL2, WDR45B, EEIG1, ANAPC13, STUB1, FASN, HK2, CYTH1, SLC25A37, TFF3, ZFP69, PDCD1LG2, BMP1, KBTBD6, HID1, FAM53A, MEAF6, ZMYND15, ATP5F1D, CSTF3, AXL, TMEM184B, PAFAH1B1, LTBP4, PFDN4, NOL8, KIF5B, GNB5, ZSCAN16, COG6, SLC35H1, NEURL4, ALG5, PITPNM1, TANC2, ZKSCAN1, GPSM2, WASF1, SOD1, ADAMTSL5, ZNF774, PIK3AP1, DNM2, TM9SF4, TRAF5, PAM, ATPAF2, MIMS2, ADAM12, R3HDML, JAK2, MUC2, IL17RB, FAM228B, UPF3A, HENMT1, GRHL1, TBC1D22A, RBM48, TRMT6, SIGLEC9, DENND3, ACOT7, SERPINE1, TIGD4, CST8, CCL4L2, POMT2, SAP18, AFAP1L2, CLEC5A, ERI1, CSF2, COPE, STK36, TNIK, FNTB, CSF1, PAX9, PROSER2, SLC28A3, ANKRD49, BANP, CD14, AZIN2, SDR16C5, MXI1, NIPAL2, MMP15, KLK11, OSR2, GAS2, P3H3, LGMN, RNF6, THOC7, MRPL28, RASGRF2, NFYC, UTP25, EXTL3, MT1E, SHMT2, CCNP, GGN, TTLL12, GNAI3, HCAR3, DLST, RNF170, POLG, RPS25, KCNK1, PLEKHN1, ETV4, NUCB2, SLC2A6, FKBP2, ZBTB17, GTPBP1, QRSL1, PMS2, ZC3H15, MRPS2, AGPAT2, N4BP1, EMP3, CDC42EP4, MYD88, RIMS3, BCL2A1, ZNF143, TM9SF2, DKC1, ZNF285, DLG3, TBCD, PRELID3B, HLA-F, AVPI1, VANGL2, CBLN3, WDR3, TENM3, DDA1, DNAJC19, NKG7, ADPRS, SPMIP5, KDM3A, SMCO4, DHRS1, NPC1, SCO1, TAF4, EPN2, DHX35, AK1, TCF7L2, GNB3, TMEM125, SESN1, DOCK4, MPRIP, CASK, CSTPP1, GDPD5, NARS2, TSPAN1, AURKB, FAM217B, ZBED8, NUMB, KRT23, CHRNA7, TYW2, BCKDK, RPS6KA1, KLHL25, NDFIP2, PTGFRN, RHOH, TNIP2, NDUFAF4, ALDH1L1, SEC24D, TAP1, CBFA2T2, CDKN1A, CSTF1, TIPARP, PDLIM2, NPEPL1, MZF1, UBE2C, MEX3A, ADGRF1, FGFBP1, ELOVL6, VPS41, TMBIM4, SFXN1, FZD2, RAB3A, MPHOSPH8, RAB8B, CSK, RPL39, RPL14, ATP5F1A, MRC1, SZRD1, ZNF165, CA9, MPHOSPH10, PUS7, FEM1A, RHOG, GKAP1, ADRA2A, SYTL1, STARD13, ZNF862, TUBG1, SEC24A, HSD3B7, ALDOC, RNF186, NKD1, C1QC, CCAR1, MRPS11, PTK2B, IER5, EIF2AK1, LYPD5, EXOC1, BOD1, JRKL, SRPK1, TNFSF14, NCLN, SOD2, SLCO2B1, POFUT1, PGAM1, NR4A2, YIPF5, SEMA3B, TCF7, PLD2, SLC1A3, HCK, MIB2, ACSL5, OXCT1, GSR, CDHR1, SCARF1, TREM1, CTSB, TXNL4A, FOXD1, GNA15, PCCB, S1PR2, UFM1, FCGR2B, SERPINB2, PPP1R3D, CFAP96, PEX14, RPP40, CYB5R3, UGCG, TMEM45A, SPTB, UQCC1, MMP12, SBNO2, DSN1, LONP1, RND1, DDIT4, HYAL1, B4GALT1, FCER1G, TMTC4, MT1X, GLG1, UTP23, PXN, DUSP5, PFKFB4, CAPN1, ZNF599, CEP76, QSOX1, FHOD1, FBXL15, CHAMP1, TMEM127, ARFGAP3, RNF20, CPOX, ZFP69B, IRF2, DEAF1, SRGN, ITGAM, LILRA2, ALDH5A1, TYW1, PIAS1, BCL9L, MOV10
